Paper: PMC11532218
Source: Rummagene, which extracts columns of genes from supplementary tables. Genes are given as human symbols even where the study used another organism, and not in the table's order.

Column: 1672-9145-2024-56-10-1446.nxml--Gene
Genes (8): ACSL4, BNIP3, ELOVL5, FADS1, FADS2, GAPDH, PSME2, RETREG1
